Paper: PMC10003139
Source: Rummagene, which extracts columns of genes from supplementary tables. Genes are given as human symbols even where the study used another organism, and not in the table's order.

Column: IDRD_30_2179127.nxml--Formulation_code; IDRD_30_2179127.nxml--Code
Caption: phase separation were not seen in stored SLN formulations. According to the findings in **Table 4**  Effect of storage at 4ºC on PS, PDI and ZP of SLNs formulationsFresh formulationsF1F2F3F4F5F6F7F8
Genes (6): ATP5PF, F2, F3, F5, F7, F8
